Paper: PMC11772490
Source: Rummagene, which extracts columns of genes from supplementary tables. Genes are given as human symbols even where the study used another organism, and not in the table's order.

Column: fdata-07-1518939.nxml-Table_1-No; fdata-07-1518939.nxml-Table_2-NO; fdata-07-1518939.nxml-Table_3-Unnamed_0
Genes (7): ATP5PF F2 F3 F5 F7 F8 F9
